Gene lists read by software from the paper's tables and supplementary files (Rummagene). Names were converted to human gene symbols, whatever the organism studied; row order is not kept.

Genes (15): AKT1, CCR4, CD47, EGFR, ERBB2, GUCY2C, HDAC9, HGF, KDR, KIT, MET, MMP9, PDGFRB, SOAT1, VEGFA
Column: mmc1.xlsx-All_targets_and_drugs_in_trail-Target

Genes (25): ALK, AXL, BTK, CD19, CD52, CDK4, CDK6, EGFR, ERBB2, FGFR1, FLT3, HDAC9, IDH1, KDR, KIT, KRAS, MET, PDGFRB, PLK1, PLK4, RET, ROS1, TNFRSF8, VEGFA, ZHX2
Column: mmc3.xlsx-common_cancer-Target

Paper: PMC11382053
